Paper: PMC11544209
Source: Rummagene, which extracts columns of genes from supplementary tables. Genes are given as human symbols even where the study used another organism, and not in the table's order.

Column: 41467_2024_53418_MOESM9_ESM.xlsx-6_Amplicon-seq_target_sites-List_of_sequences_used_in_Amplicon-seq_experiments_icluding_target_sites
Genes (12): CFTR, SPDL1, PLN, HBEGF, CTLA4, EPHA3, PCSK9, CD34, TTR, EPHA8, STAT1, FANCF

Column: 41467_2024_53418_MOESM13_ESM.xlsx-Fig_4a-Target; 41467_2024_53418_MOESM13_ESM.xlsx-Supplementary_Fig_6-Target
Genes (11): STAT1, FANCF, CD34, PLN, SPDL1, HBEGF, EPHA3, EPHA8, CTLA4, TTR, CFTR
